Paper: PMC9961658
Gene lists read by software from the paper's tables and supplementary files (Rummagene). Names were converted to human gene symbols, whatever the organism studied; row order is not kept.

Column: plants-12-00715.nxml--Treatment
Caption: (Figure 3). The details of the genotypes classified into each quadrant are given in **Table 3**  Genotype classification from IPCA1 scores vs. grain yieldUntreatedG3G1G18IG4G2G6G11G5G8
Genes (6): BAG6, C6orf47, CLIC1, GPANK1, PRB3, WHR1
